Paper: PMC8695429
Source: Rummagene, which extracts columns of genes from supplementary tables. Genes are given as human symbols even where the study used another organism, and not in the table's order.

Column: Table_2.xlsx-Sheet1-MAP1LC3C
Caption: Click here for additional data file
Genes (300): FOXK1, LZTS1, TMEM59, TRIML2, TP53INP2, CALCOCO2, RIPK2, PIP4K2A, BNIP3, IFNA2, RNF5, SESN1, HSP90AB1, TOMM20, PLEKHF1, TRIM38, PLK2, TUBB3, ATG10, PIP4K2B, ADRB2, DAPL1, HBB, DAP, BMF, IFNA21, ATG3, SPTLC2, ROCK1, MET, C9orf72, RNASE1, SQSTM1, HGF, TREM2, UBB, MTMR8, FLCN, PIP4K2C, RAB3GAP1, SRC, FBXO7, PRKAB2, EPAS1, TSPO, FOXK2, BCL2, NBR1, LEPR, TICAM1, TRIM21, DYNC1LI1, EIF2AK4, PHF23, LAMP2, NPRL2, TSG101, PRKAA2, CLEC16A, UBE2N, PRKAG2, VCP, STAT3, ORMDL3, CSNK2B, IL10, SUPT5H, HSP90AA1, GABARAPL1, IKBKG, TRIM22, GFAP, HSF1, ATG4A, DYNC1LI2, QSOX1, TRIM65, TAB2, MFN1, RRAGC, TOMM22, TPCN1, HMGB1, VPS37C, HTT, KDR, PCNT, RPS27A, VPS28, GABARAP, DAPK1, MTDH, PINK1, TUBB2B, BECN1, KAT5, CHMP4B, VPS37A, FEZ1, SESN2, TRIM6, TOMM5, EEF1A1, SIRT2, KDM4A, PAFAH1B2, IFNG, SEC22B, POLDIP2, USP36, SVIP, SCOC, IFNA6, MAP3K7, TUBB8, RNF41, PEX5, TOMM6, STK11, RRAGA, RAB3GAP2, TUBB2A, RNF152, SH3BP4, MCL1, CAMKK2, ZC3H12A, MEFV, GATA4, TSC1, ATG7, PLK3, LEP, ATG9B, RPTOR, SLC38A9, SNCA, FEZ2, DYNC1H1, LRSAM1, CHMP4C, EPM2A, BAG3, UBAP1, NOD1, HERC1, TMEM39A, PIK3R4, MAPK3, ATG9A, HTR2B, TUBB1, GSK3B, TRIM14, MTOR, HIF1A, SNRNP70, UVRAG, UBA52, MTMR14, MAP1LC3B, PGAM5, VIM, MAP1LC3A, ADRA1A, DYNLL1, AKT1, UBC, DYNC1I1, GNAI3, RALB, CHMP7, RRAGD, GABARAPL2, CETN1, CSNK2A2, TUBA1B, MID2, TRIM27, TP53INP1, PLIN3, FUNDC1, TRIM5, EIF4G2, DYNC1I2, ATF6, NOD2, TBK1, HMOX1, VPS37B, ZKSCAN3, GSK3A, IFT88, TFEB, ULK1, PIK3C3, WDR6, PARK7, PHB2, PIK3CB, BAD, RHEB, NUPR1, SIRT1, DYNLL2, SH3GLB1, ULK2, PRKAB1, VPS13D, PRKAG3, HSPA8, PIK3CA, SMG1, IL4, FOXO1, ULK3, HDAC6, MFN2, FYCO1, SPTLC1, LACRT, LARP1, PRKAG1, PRKAA1, EIF4G1, DCN, HSPB8, KLHL22, TRIM68, TUBA1A, CHMP6, BCL2L11, ATG4B, TRIM13, GPSM1, TRIML1, TLK2, ATM, TUBA3C, IFNA16, PTPN22, LRRK2, IFNA10, PIK3C2A, TUBAL3, ATG4D, ATG4C, TOMM40, MLST8, PLIN2, MT3, ARL13B, TUBA8, SMCR8, VPS37D, USP30, AKT1S1, CHMP2B, CHMP2A, MTM1, RRAGB, PRKD1, CHMP4A, NPC1, MTMR9, TUBA1C, TMEM39B, MTMR3, RB1CC1, TSC2, TP53, ATG5, CFTR, CTSA, IL10RA, UBQLN4, IFNA4, ATG12, WDR45, OPTN, AMBRA1, TUBB6, NRBP2, RUFY4, WIPI1, BNIP3L, RASIP1, KIF25, ATG16L1, PIM2, IFNA5, SCFD1, GOLGA2, SESN3, WIPI2, TRIM8, TBC1D14, TAB3, TUBA4A, WAC

Column: Table_1.xlsx-gene_list-Gene_Symbol
Caption: Click here for additional data file
Genes (346): TRIM13, TLK2, MTDH, CHMP7, CSNK2B, EIF4G1, WAC, SMG1, MLST8, MAP1LC3B, DAP, WDR45, SMCR8, TOMM6, RUBCN, TOMM7, SESN2, DYNLL2, ATG101, HGF, PRKAA2, MFN2, BNIP3, RPTOR, IFNA21, PRKAA1, UBB, PCNT, IFNA14, ROCK1, PIK3R4, HMGB1, EPM2A, VDAC1, HSPB8, PHB2, C9orf72, NOD1, FEZ1, IFNA13, RRAGA, NRBP2, TSC1, HTR2B, MVB12B, DHRSX, SH3BP4, TSC2, MCL1, ATG4B, DYNC1H1, ATG3, VPS37C, PIK3CA, LAMTOR1, MTMR9, TRIM5, ATG12, GSK3B, TOMM22, ATG9B, MAP1LC3C, CSNK2A2, DYNC1LI2, BAD, ATG16L1, PLK3, ULK1, ATG10, GABARAP, AMBRA1, TRIML1, LACRT, FOXO3, BAG3, RAB3GAP1, GABARAPL1, IFNA7, TP53INP1, VIM, BCL2L11, RRAGB, ULK2, TOMM70, MEFV, IFNA2, UVRAG, TIGAR, FBXO7, UBQLN4, CHMP2A, RALB, GNAI3, GATA4, PTPN22, TRIM38, PARK7, AKT1, NBR1, TRIM14, CALCOCO2, SPTLC2, MET, RRAGC, CHMP4B, CHMP3, LAMTOR4, DEPTOR, RNF41, UFL1, MAP3K7, TUBA3E, LZTS1, IFNA10, UBE2V1, TRIM8, TRIM27, BECN1, TUBA1A, MAPK3, TMEM39B, TUBA3C, CHMP4A, TREM2, WDR45B, FOXK2, PEX5, DYNC1I1, RNASE1, VPS37B, IL4, PRKAB2, IL10RA, BNIP3L, POLDIP2, CHMP6, HMOX1, ATG14, USP36, PIP4K2B, PGAM5, TP53, WASHC1, VPS37A, IFNA4, SH3GLB1, HTT, STING1, MTOR, IKBKG, SNCA, ORMDL3, KDM4A, LEP, CPTP, ATG5, NPRL2, ADRA1A, RNF5, FYCO1, TMEM39A, TAB3, GPSM1, STK11, IL10, KDR, EIF2AK4, TICAM1, DYNC1LI1, GFAP, TAB2, MFN1, DCN, SESN3, OPTN, BMF, PRKAG2, IRGM, MID2, MTM1, INS, PIP4K2C, ZC3H12A, SIRT2, IFNG, BCL2, UBE2N, MAP1LC3A, STAT3, LAMP2, HSP90AB1, TMEM59, FEZ2, MT3, SIRT1, DYNC1I2, MTMR8, PIK3C2A, TUBA8, RNF152, PLEKHF1, GSK3A, TUBB3, PIK3CB, TRIM21, UBAP1, RPS27A, SUPT5H, IFNA6, TSG101, TUBA1B, EPAS1, HSPA8, TUBB4A, CAMKK2, HIF1A, GOLGA2, MTMR14, LAMTOR3, HSF1, MTERF3, TRIM22, RRAGD, LAMTOR5, TUBB2B, TUBB4B, CSNK2A1, TOMM40, VPS13D, SESN1, TUBA1C, PIK3C3, CHMP4C, FUNDC1, PRKAG1, ATM, SPTLC1, HDAC6, PRKN, KLHL22, ATG4D, TUBA4B, CFTR, GABARAPL2, TUBA4A, TUBB2A, SQSTM1, ATG7, SNRNP70, EIF4G2, ARL13B, MVB12A, TOMM5, TUBB1, TRIML2, HSP90AA1, WDR6, VPS28, EEF1A1, TP53INP2, PRKAG3, SCFD1, TSPO, NUPR1, ULK3, PLK2, SLC38A9, TUBB8, IFNA17, TFEB, ATG13, TUBAL3, TRIM34, SEC22B, NPC1, SRC, RB1CC1, TBK1, RIPK2, TUBA3D, HERC1, VCP, DAPK1, WIPI1, WIPI2, IFNA1, TUBB6, SVIP, PIP4K2A, PINK1, TRIM6, ATG9A, FOXO1, RHEB, TUBB8B, ATG4A, PIM2, IFT88, ATF6, FLCN, CHMP2B, PLIN2, PRKAB1, ELAPOR1, TBC1D14, LARP1, MTMR3, IFNA5, RAB3GAP2, TRIM68, IFNA8, ZKSCAN3, CETN1, DAPL1, HBB, CLEC16A, NOD2, ATG4C, IFNA16, PLIN3, SCOC, KIF25, VPS37D, TOMM20, CTSA, UBC, ADRB2, LRRK2, LRSAM1, BECN2, RASIP1, KAT5, PHF23, PRKD1, FOXK1, QSOX1, DYNLL1, UBA52, TRIM65, LAMTOR2, USP30, LEPR, AKT1S1, TPCN1, RUFY4, PAFAH1B2
